Paper: PMC13471948
Gene lists read by software from the paper's tables and supplementary files (Rummagene). Names were converted to human gene symbols, whatever the organism studied; row order is not kept.

Column: BVTH_VTH-2025-000500-mmc2.xlsx-Impact_proteolysis-Unnamed_73
Genes (675): PRKAR2B, PLCB2, APBA2, ASMTL, C11orf68, NCKIPSD, PHACTR4, RABL6, SPN, IQGAP2, TPD52L2, RICTOR, HNRNPA3, DENND2C, TUT7, RANBP1, MRPL58, USO1, DCAF1, DAG1, MPL, CLDN5, ANAPC1, UBE2O, EIF5B, FGD3, FXR2, MYO18A, ZZEF1, GNAQ, GRAP2, TJP2, VIPAS39, LAT2, VPS4B, SEC31A, PRKCD, SH3PXD2A, ENSA, USP31, SOS1, SNAP23, PEX16, NCK1, ABCC4, CANX, OPTN, NAP1L4, CMTM4, PPP1R12C, ASAP1, VPS50, DAAM1, DDX3Y, RGCC, UFD1, ZC3HAV1, FGA, CBL, PHKB, EVL, LNPEP, LRRFIP2, FLII, BCKDHA, EEF1B2, VSIR, PANK2, EPS15, GPATCH2, BLTP1, MAPKAPK2, DTD1, COG5, DOCK8, ARHGAP12, RAB8A, LIMA1, TMX1, TTR, EEF1D, DMTN, SAMD14, PEA15, CIRBP, FRMD4B, PRRC2A, INPP5F, FHOD1, EHBP1L1, SIPA1, CSRP1, CFL1, TRIP10, SLA2, PPP6R3, KSR1, NCKAP1L, TCP1, PTPRJ, CALD1, STK10, ARHGAP35, TGFB1I1, STUB1, DAP, PLEKHO2, ADD3, STK24, SPECC1, CSNK1D, PARD3, BORCS6, STOM, STX4, RIPOR2, RAB30, ATAD1, SPTB, STRIP1, PKP2, ITSN2, TAOK1, LARP1, ROCK2, CD226, ARAF, RASA3, ANP32B, FNBP1L, HSPD1, FCHO2, PGM1, PTPN12, DAPP1, TMOD3, PROSER2, ITPRID2, PLCG2, CLNS1A, TEC, DNAJC5, RASA1, TMBIM1, SPTBN1, UTRN, CDKN1B, PAK2, F11R, ERBIN, C1orf198, BCR, PI4KB, DNAJB2, AGAP2, MYLK, TAGLN2, KLC1, STK39, OPHN1, PRKAA1, CDK17, APOA4, CTNND1, KALRN, DDX3X, BTK, ANKIB1, GP1BA, TBXA2R, MAP3K4, DOCK7, RILPL2, PRKCB, CTIF, EIF4H, MAP3K7, EIF4G3, N4BP1, PLA2G4A, BIN2, ADRA2A, YOD1, NRBP1, APOB, DOCK5, ANK1, MAVS, MFSD6, SYTL4, TPD52, CLN3, AKT2, HYCC1, AAK1, PLEKHO1, ATP8A1, ZFYVE19, PCNP, RFFL, ZC3H12C, TSPAN32, PPIP5K2, VASP, SMAP2, RALGAPA1, HSP90AA1, ARMCX3, CDC26, ARHGEF12, ATL1, TBC1D10B, ABCF1, MARK3, SRC, PIP4P2, VPS13C, BET1L, LRRFIP1, USP10, EXOC2, ADCY6, CLTA, SNX17, PDE3A, MIB2, PPP1R3E, RAD23B, PITPNM2, SLK, PHKA2, IRS2, CMIP, MADD, TPI1, BSG, MICAL3, BET1, PDAP1, GP1BB, LRRC47, WNK1, OXSR1, CXCR4, RABEP1, EIF4G2, FRMD8, GAPDH, INF2, SPAG9, FYB1, CD84, NEXN, FHL1, GAS2L1, FRYL, NUCKS1, GLCCI1, DBN1, RTN4, DOK1, MYH10, LRBA, KIF13B, TSNAX, PRKAR2A, EBAG9, F5, BACH1, DGKG, PRKCQ, HSPB1, SNX5, RTN3, PPP1R14A, GIT1, MTSS1, PLG, PARVB, SH3GL1, PACS2, LYSMD3, PA2G4, ITPR1, HUWE1, PTDSS2, OSBPL3, RAD23A, PYM1, MAP4, VAV1, EMD, TAB2, MAP1A, ARAP1, SH2B3, APOE, FKBP15, BAD, KNG1, ESAM, GRK5, IRAG2, UFL1, TMEM94, RGS10, CCNYL1, FLNA, SEC23IP, PPP2R5D, SND1, INPP5B, UBR4, TNIK, ABLIM1, SMTN, SYNRG, PEAR1, STXBP5, GPS1, TOM1L1, RHBDF2, VAPA, CCDC6, STIM1, MTPN, CDC42BPA, EIF4G1, MTM1, NCOA7, PLXDC2, NRDC, VCL, CBX3, TMSB4X, STIP1, CDC42BPB, TSC2, APOL1, FYN, USP47, BICD2, AKT1S1, PRKAB1, DNAJB6, LRRC8D, PAG1, SKIC2, CKAP5, TESK2, RAP1GAP2, STX11, WAS, AGFG1, RAB12, JAM3, KIF2A, LSR, MON2, PECAM1, EXOC3L4, SHC1, MYO1F, CCM2, PAK4, SEC22B, UBXN6, MYCBP2, RALBP1, FGB, NSFL1C, DIS3L2, CXorf38, UBASH3B, PDIA6, AP1M1, CDK16, GIPC3, ARHGAP45, RAB7A, RETREG2, PACS1, IGFBP3, HDGF, HYCC2, ITPKB, MAPRE2, P2RY12, STON2, ITGB1, EHBP1, SLC43A3, GIGYF2, IRAG1, JCAD, MAP3K5, SEMA4D, MTDH, PKM, TBC1D9B, PKN1, PLEKHG3, RAB10, G3BP1, AP3B1, SAMD9, ESYT1, SZRD1, CLIP2, ZNF185, ABCC1, TC2N, C1orf116, PRKCA, ADAM17, AKR7A2, EEF2, ROCK1, DOK3, GMIP, STARD3NL, VAV3, BZW1, PPP1R12A, TTYH3, GYS1, SYAP1, PTPN18, TRAPPC14, TMEM40, BCL10, GNL1, FAM234A, ARRB1, XRN1, CHP1, ABLIM3, R3HDM1, LASP1, ZDHHC5, ACAP2, F2RL3, PGRMC2, RABGAP1, STRIP2, SEC24B, UBAP2L, NAP1L1, ZNRF2, PDLIM1, MTOR, MARK2, PRPSAP2, MPP1, TNS1, MFSD2B, SSH2, TLN2, REPS1, SLC9A1, ATG4D, EHD3, EGF, FASN, PGRMC1, CLINT1, RNF31, RTN1, CEP170, AKAP13, KIF13A, ARFGAP2, NBEAL2, PPFIBP1, IL6ST, TPM4, MINDY1, SQSTM1, FBXL20, RGS18, CAD, DENND4C, ARHGEF7, CFHR2, EDC3, RETREG3, FERMT3, CTTN, DOCK10, HSPA4, EIF4ENIF1, MPRIP, PPP1R7, SYNJ1, C3, RIPOR3, ADD1, PGM2L1, APRT, CDS2, EPB41L2, STT3B, CARHSP1, CRACD, GCSAML, SCARF1, SPTAN1, CARMIL1, GBF1, ARHGAP15, STK26, PTAFR, RMDN3, ARHGEF6, TLN1, DNAJC9, ARHGAP18, PCNX3, FRY, EIF4B, USP9X, TXNL1, TRAFD1, WDR44, EPB41L3, MAP3K2, ANKS1A, ERC1, DENR, CLASP2, KTN1, GSK3A, TPM3, CTPS2, LIMS1, ARFGEF2, MAP1B, COPB2, C2CD2L, CAP1, USP24, TXLNA, TBC1D5, SERPINC1, CLU, FGG, PI4K2A, SNX11, CAMK2G, DOCK11, BNIP2, CNST, MYH9, RNF34, DAB2, ACLY, STRN3, ARHGAP6, WIPF1, SIK3, MTMR12, SNTB1, TBC1D25, PLCB3, RRAGC, SEC16A, OXR1, GDAP1, MAP4K4, ARHGAP1, RASGRP2, MYO9B, PDCD4, MBP, ARHGEF2, LYN, ADAM10, KIAA0513, PRKAR1A, CD2AP, ALDOA, ALAD, ATP2B1, ARFGAP1, UBE2J1, LRCH1, SH3BP1, NAGK, BRAF, REPS2, CAVIN2, SMIM1, DOCK2, AMPD2, LRMDA, LAT, PHACTR1, C2CD5, MINK1, GRK2, ATG9A, STRN, COPA, ARHGDIA, MICAL1, GRK6, EFR3A, NHERF1, ABI2, CASS4, IPO5, TTC7B, LY6G6F, ILK, MTMR3, PCBP2, AHSG, IGF2BP2, KANK2, GPSM3, ESYT2, ACSS2, PRKACB, SYK, PLEK, HSPH1, TJAP1, SUMO1, PRKG1, EPS15L1, RCHY1, SCAMP3, CCNY, MYCT1, GAPVD1, SVIL, UNC13D, LPIN2, AP3D1, SAV1, RNF113A, MAP2K2, SNCA, DBNL, PGAM1, ZYX, PHACTR2, TRPC6, PANX1, SF1, ABI1, EML3, ASAP2, MAPK1, ITGB3, ACTN1, SSH3, MTSS2, FN1, BIRC6, SHROOM4, VDAC1, SLAIN2, PLEKHF2, SH3PXD2B, LUZP1, PRKACA, MTFR1L, HTT, SLC4A2, NUMB, ARHGAP21, FCER1G, SLC16A7, ATP2A2
